Source: Rummagene, which extracts columns of genes from supplementary tables. Genes are given as human symbols even where the study used another organism, and not in the table's order.

Genes (765): TTR ENG NR2F6 COL21A1 FOXJ1 AGR2 CD68 HSPA1A MYL9 MATN4 RGS10 RND3 KIF11 SDCBP2 TRNP1 RBP1 KIF9 KREMEN2 FCER1G ANXA1 CCL2 FRZB CALCRL AHR MYOCD CTSC LOXL2 APCDD1 EMP2 GYPC SPINK1 TM4SF1 PDLIM1 MDFI SLC7A11 FBXO2 H4C3 GADD45A GOLT1A ASPN NREP S100A2 MCM6 GSTA1 RFLNA LUM PLOD1 SPON2 ITGA6 SLC39A5 SPTSSB EMILIN1 HMGB2 SYPL1 AURKB MKI67 ANLN ORM1 FKBP10 FEN1 RFX4 PXDN MCM5 PCOLCE CCNA2 KIF21A GPRC5C C12orf75 SGK1 IFT57 UPK1B CYSTM1 IFNGR1 SVIL SYT4 GFRA1 QSOX1 NKAIN4 OAT LGALS3BP PERP PRSS8 MGP MCM7 CAMK2N1 FSTL1 MTTP CXCR4 NRP2 SERPINB1 CELF2 ACTG2 PTN FST LTBP1 FOXA2 PSD COL6A3 CPS1 CDON EPCAM TYROBP TWIST1 CXCL12 CDT1 GAS2 C7 EVA1B PDPN DCN IFI16 DNMT1 HOPX EBF1 LYPD6B IGF1 ARHGAP29 SCG3 CRABP2 TGFB1I1 MUC1 CTSL ZFHX4 RSPH1 TSHZ2 SLMAP IGFBP4 TPM2 LSR CTSH BIRC5 THY1 TFF2 MRGPRF LTBP4 SOCS3 COL12A1 CSRP2 HABP2 FGFR1 NQO1 CLDN4 GPC6 NECTIN4 OSR2 SH3YL1 SHISA3 APOH S100A4 MMP2 FOXA1 ACOT13 FLRT2 TSPO KDELR3 FMOD CLDN10 PLEKHO1 KRTCAP3 CLDN18 GMFG HEBP2 ASNS A1BG CAPS S100A16 ALDH7A1 LAMA4 VIL1 TNFRSF19 GC CPED1 CLEC7A HLA-B FOXQ1 RNF130 ANGPTL3 GALNT3 BMP4 IGFBP7 DHFR AQP3 COTL1 PDLIM3 UCHL1 SPEG TFAP2B TPPP3 CKS1B PLPPR3 DHRS7 CERS2 MAFB DSC2 EPAS1 SEMA3A BASP1 TMEM141 WWP2 HAPLN1 SMC4 CNIH2 SULF2 ALDH1A1 TDP2 CLDN6 SMIM22 LIMCH1 GSE1 COL15A1 SERPINF1 UBE2S HAND2 MIA FCGR3A PCK2 PLEKHH2 ZEB2 CD44 CENPV IFT22 SORD GJB6 EGLN3 APOE GLI3 VAMP5 DMKN SPINT2 CEP15 BNIP3 SEC11C ATAD2 NPNT ARPC1B ARL4A TAGLN NNMT KRT18 CHGA FOXP2 FZD3 MEIS1 GSTA2 PGM2L1 PROX1 COL6A2 ALCAM KPNA2 SH3BP5 GGH MATN2 TCF21 ANXA6 NR2F2 NRN1 CDKN3 STAP2 HMGA1 CD248 MT2A HELLS ZNRF3 PLAC9 KIF2C NICOL1 CFAP90 RAMP1 GCNT1 AKR1C1 FOXC1 FGFRL1 MYLK KIF1A FCGR2A DSG2 CHEK1 MYEF2 COL9A2 PRKAR2B MFAP2 PRRX1 CTSZ MCM4 FN1 NEXN TGFBI STARD10 VCAN USP1 GATA6 SLC2A3 CCN2 ECH1 RBPMS ISYNA1 REEP6 F2R LMO7 ASPM LIMS2 EGFL7 ELK3 FXYD3 TUBB6 ZWINT ABRACL RHOV UBE2C KCTD1 FAM229B TGIF1 TM4SF5 STK33 FOXF1 FAM3B GPX2 CDH17 COMT TUBA1A EZR SLC38A1 DACH1 SERPINA1 RRM2 AK1 LCP1 FNDC1 CMIP SEMA3C ANG HMGCS2 KREMEN1 LGALS3 C1QL1 TPD52L1 H2AX PAWR PBK ENAH SINHCAF ANXA13 SLC51A ODC1 CRIP2 CNMD KIF5C PCBD1 LBH KRT15 FBLN1 TSPAN1 FXYD1 DYNLT2B DSP AOPEP MAL2 CALD1 MSRB3 PTTG1 S100P SRGAP3 MBNL1 HLA-DPA1 LYZ LRRC17 MAP9 MTHFD2 TFAP2A CENPW NIPSNAP1 ERO1A LAPTM5 AGPAT2 ASCL1 TUBB2B TOX3 POSTN SCRG1 LLGL2 BRI3BP MXRA8 FBXO5 VAMP2 SDC1 GNG11 NPDC1 STMN2 OLFML3 HSPG2 COL4A1 RFX3 COL11A1 COL1A2 KLF9 HHIP CXXC4 GLTPD2 CYP1B1 MAD2L1 RBM47 EMP1 SPRR2F HLA-DRA FGF7 CBS AFP CTH PLAT FGFR2 MFAP4 PTPRC KRT8 NPR3 ALB OCIAD2 ROBO2 RAB25 CAV1 PRSS23 APOC1 RAB11FIP1 DPYSL3 EDN1 COL3A1 FYB1 ISLR BMP7 RARRES2 MAP1B DUT COX17 TUBA1C PDE5A ANXA10 CENPU AKAP12 CLDN3 ITIH2 CENPK ARL4C GATA3 HPN EFNB3 NAMPT MPST NCAM1 SMC2 DNPH1 FZD4 PDGFRA CFI ACTN1 PPP1R14C VTN CHGB EPYC CD53 KIF23 FBN2 NUDT4 PCNA CENPF FXYD5 GTSE1 VSIG2 VAMP8 VRK1 AGR3 MCM3 SLC44A4 CLEC11A CIMAP3 COL9A3 KIFC1 CD86 DGAT1 COL5A1 NFIX CYB5R3 FPR1 JUP SNCG PDGFC THBS1 EDNRA SVIP S100A14 CTSS CEBPA TMEM45B CDH11 SCG5 INSM1 APOA1 ARHGDIB GMDS SCG2 CYTL1 MEST TFF1 PSAT1 DES PITX1 KIAA1217 SYNPO2 GLUL NBEA DLK1 CHST9 ABI3BP NTN1 WNT6 SDC2 TSPAN8 TMEM163 WNT5A SOX9 TMEM238 C5AR1 KLF5 DIAPH3 CA2 COL14A1 MAP2 AIF1 CD74 SYT1 IMPDH2 SLC11A1 IL6ST LGALS4 CDH1 TCF4 COL11A2 CDX2 SCGN PTCH1 RAD51AP1 TYMS ITGB2 SYTL1 PDLIM7 KRT7 KRT19 CTXN1 KRT17 LGALS2 RNASET2 LY6E RSL1D1 HOXC5 CADM1 ANXA4 APOM OGN VCL ORC6 ATP1B1 PCLAF CRMP1 ANXA3 WWTR1 GINS2 PMP22 PSIP1 NDRG1 MORN2 CDK1 CKS2 FOXD1 IDH1 COL5A2 SPINT1 DTYMK PBX3 PLLP ADGRV1 CAVIN1 SOX6 NLRP1 SLC1A5 ASAH1 PAX1 ARHGAP28 GMNN IRF1 PTPRF UGT2A3 PRSS22 PRC1 CLU SKA2 ZKSCAN1 TGM2 CKB PPARG MGST2 ACTA2 ADAMTS1 FBN1 CPE SNAI2 MYH14 RIMS1 NCAPG NEDD9 TAGLN2 TNNI3 PSAP MECOM COL1A1 NFIA MYH11 NHERF1 BST2 HLA-DRB1 HAND1 CTSE KIF20B CDHR5 CNN1 EDIL3 SUCLG1 LAMB1 NUPR1 SLPI TSTD1 ITGA5 CD14 MAP3K20 GLTP AQP1 ACAA1 C1orf162 ITGA8 MGST1 KCTD12 PDGFA CRISPLD1 MUC16 SRGN ENO2 MAP6 BCHE HLA-DRB5 DSC3 LHFPL6 TACSTD2 SELENOM SERPINE2 RNF43 KCNMB1 ADIRF HLA-E MAB21L2 URAD TNFRSF1A SLC1A6 AMBP LGALS1 CLDN7 WFDC2 C19orf33 PALLD NR2F1 SLC36A4 TYMP DLL3 COL9A1 CACNA1A CCDC85B CD9 PPL PDGFRB COL18A1 FABP1 A2M AFDN TFF3 NUSAP1 TMPO PHGDH PCDH18 BCAM CHLSN MEIS2 ENTPD1 ACAN CYB5A USH1C ELF3 HLA-DPB1 CLRN3 SLC3A2 BID PKDCC TK1 RGS1 HES6 SPC25 NID1 SOX2 NCALD APLP1 ID4 COL4A2 AIG1 IRX2 ETHE1 NSG1 CDH2 LMNB1 ATP1A1 CEBPB BLVRB ANP32E RUNX1T1 GREM2 HEG1 COL2A1 SPARCL1 TNNT1 GET1 LRRIQ1 FERMT2 ETFB KANK2 NBL1 S100B CEP126 FGB AMN CDC42EP5 GOLM1 PROC HEPACAM2 C11orf96 TPD52 A1CF METRN HSD17B11 CCN1 TFAP2C UCP2 ALOX5AP SIX1 H2AZ2 SPARC SPP1 TPX2 MLLT11 FXYD6 PRSS1 MLF1 SFRP1 C1R ITGA1 GJA1 GDF15 TM4SF4 LSP1 CHCHD10 CLSPN TOP2A
Column: mmc2.xlsx-NRG1_or_EGF-feature

Genes (428): NDRG2 PLAT PMP22 H2AX SELENOP TPX2 ARID5B DPYSL2 CPE RBFOX2 JUN CALD1 CCN1 RNASE1 S100A16 LAPTM4A CD59 PRCD HSP90AB1 SPON2 GGH SNCG NID1 NSG2 OLFML2A COL6A1 PCOLCE DNAJC1 TCF7L2 SPC25 CST3 SERPINH1 ELN OLFM1 HMGN1 GRP ATP1A3 SMC2 SCN7A TMEM59L DYNLT1 TUBB2A RET STMN4 B2M SARAF TYMS BTG1 FOS DLX3 IGF2 RSL1D1 CNN3 SLITRK6 SPARC RAB3B FBP1 FXYD1 PRNP UBE2T MLLT11 CRYAB CCT3 NUCKS1 PDLIM1 LGALS1 PLEKHA4 ZEB2 NOP53 VIM GAPDH LRRN3 GUCY1A2 SOCS6 RBP1 ITM2B PTPRZ1 MYL9 RPL18 NUSAP1 NACA SPOCK1 EIF3F CADM3 CSRP2 ALCAM BASP1 LAMP5 C14orf132 DGKG DUSP6 HMGB1 NEFM SLC18A3 SHD ID4 TLCD3B H3-3A RARRES2 LGI4 NKX2-3 IFITM3 ASL LRRC17 TSHZ2 DPYSL3 AKAP12 SRRM4 GSN TMPO CNP ARHGDIG PRPH MFAP4 IGFBP7 LIX1 ATP1B1 MMD ARPC1B PHGDH RANBP1 PCLAF SNX7 GAP43 PDGFRA CXXC5 COL18A1 RPL13 MAPK10 TMOD1 LY6H CPNE8 PGM2L1 MAB21L1 PIMREG FABP5 NDFIP1 ABCA8 RPSA FKBP1B COL6A2 SPOCK3 GUCY1A1 MATN2 FBLN1 TUBA1B CENPF PHOX2A LUM VIP RTN4 GNAO1 TTYH1 MEF2C CNPY2 CHGA HMGN2 DBH BAALC EDNRB POSTN RHOB NCAM1 H2AZ1 CENPU PCDH18 HNRNPA1 EIF1 SYT1 CHRNA3 APLP1 DBI XPR1 GPR22 AURKB LMO4 LMNA COL6A3 ELAVL4 CLEC11A EEF1A1 UCHL1 BIRC5 SNAI2 MIA ZFP36L2 TPT1 RBMS3 PMEPA1 YWHAH JPH4 SMC4 S100A6 SCG2 C11orf96 APEX1 EIF3E FHOD3 COL4A2 ZWINT NICOL1 ICA1 VCAN C1S APLP2 MFNG TOMM7 TMEM176A VAMP2 TCF21 SPINT2 TMSB10 RHOC ASS1 CDH11 KIF21A RACK1 CCND1 ERBB3 PDLIM5 RRM1 TUBB2B SLC25A3 MDK KPNA2 GNG8 HES1 CDKN2D BUB3 LTBP4 HEBP2 SERF2 OGN PABPC1 RTN3 GFRA1 RAN PBK MKI67 NAP1L1 NDUFB2 MEST SCG3 COL5A1 VAT1 FSTL1 GNG3 SERPINE2 S100A10 COL5A2 CALM1 CCDC80 VAT1L NKAIN4 EFEMP2 IGFBP5 FCGRT RAB3A ASCL1 TMEM176B MMP2 COL20A1 DCN NREP CXCL12 SNRPB PCP4 TPST1 TOP2A HNRNPA2B1 LDHB H3-3B NOS1 PEG10 CD63 CALM2 COL1A1 SRP14 CKS2 AKAP13 TPM1 S100B ATP5MC2 RTN1 ACTG1 HSPB1 FOXF1 PLSCR1 DUSP4 INA ENC1 HOXB5 CHD7 MAP1LC3A NPM1 CKS1B CDH19 BCAN TUBA1A GAL NCOA7 C1orf198 FXYD7 EIF4A1 ADCYAP1 GAS7 ANK2 PPP2R2B TCF12 PIRT SCRG1 GFRA3 ETV1 PENK MTUS1 DDAH1 HEY1 TIMP3 KIF26A PAQR6 BNC2 CRMP1 GNG5 TUBB4B PTMA ZFP36L1 IFI27L2 MOXD1 PRC1 PPP1R1A SNAP25 SPARCL1 SST EMILIN1 SNCA RAMP1 CBLN2 TCF4 COL4A1 PGF DLL3 MPZ VSTM2L APP NSG1 CKB EMP3 SCGN RXRG CELF4 SLC35F1 MFAP2 KIFC1 TTC9B PBX3 EEF1A2 IGFBP4 CPLX2 TLX2 HPCAL1 TAC3 LMNB1 APOE TM4SF4 UBE2C PLXNA2 BTF3 PHOX2B METRN FBLN2 ANXA2 ARHGAP15 COL3A1 SSTR2 PLAC9 NRXN1 COL1A2 MAPT H2AZ2 NTNG1 ALDH1A1 MAP1B GRK3 TMEM108 MEIS2 DEK CDK1 RBMS1 PLEKHH2 NNAT HMGB2 FN1 ATP1B3 SLC15A3 SERBP1 PLPPR5 CADPS FILIP1 CRABP1 ANP32E PPFIBP1 PDLIM4 TRIB2 CD9 MAD2L1 PCBP4 NRSN1 S100A11 ITM2C CCNA2 OLFM2 DTYMK STMN2 ID1 CDK6 CDKN1C RGS10 TBX3 PTTG1 INSM1 CENPW SOX4 TAGLN3 TNPO1 ISOC1 COX7C OLFML3 EEF1D
Column: mmc2.xlsx-PNS-feature

Genes (574): SPIB NBPF10 GSTA2 FCGRT CREB3L1 SMIM24 PTN NOTCH2 RPS19 WFDC2 BST2 ANXA4 BCAM NSG1 GSTP1 TSPAN13 SRI RAB25 COL6A3 APOA4 ETV1 ARF4 YBX3 NTN4 STING1 RACK1 KLK1 THY1 HES6 QSOX1 RPL5 GSTO1 RPL36 SLC26A3 SMC4 NME4 PIERCE1 ACTN1 TMSB10 KCNMB1 NAP1L1 CARD16 LDHB SFN TGFB1I1 MTTP RPS2 APOB ELL2 TAGLN MGLL TMSB4X ARPC3 LGALS3 RPL15 PPDPF PSENEN FOXA3 UPK2 HPCAL1 ACTG2 MKI67 DGAT1 NKX2-2 MFAP4 CTSE RHOV KRT18 DLL1 SCT CD99 TMEM176A SPARC TCF4 DES CAVIN1 NT5DC2 LY6E RPS3 CAPSL ERLN COL6A1 RPS24 FKBP1A PFN2 BBLN MAB21L2 MORN2 LRRC46 LRRIQ1 TAGLN2 TSC22D1 SCG3 RPL39 C12orf57 TCF21 SPMIP6 KRT19 EID1 PBLD FXYD5 PRR15L RAP1GAP2 UPK1B ALDH1A1 AADAC TSHZ2 VSIG1 ZMYND10 GPR160 HSP90AB1 NREP CKS1B ANP32E EEF1A1 IGFBP4 TPX2 RAMP1 CLIC3 CHGA MMP2 MYL6 DNASE1 CTSA UBXN11 DMBT1 CETN2 MUC16 LUM CXCL14 RARRES1 TUSC3 WDR38 FN1 NKX2-3 CKAP4 UBE2C KLF4 GNAS RPL12 FCGBP FABP1 TUBA1B IGFBP5 VWA5B2 TLE5 DRC9 MAN1A1 SLC51B SUMO2 MTUS1 C9orf152 PLEKHH2 COXFA4L3 COL5A2 MDK CRIP2 PARK7 AMN PRXL2A CACNA1A TDP2 RPL8 OAT FLNA KCTD12 ENKUR NPW PRSS35 ALDOB MUC1 RPL10A FOXF1 RGS10 GUCA2B C1QTNF12 CDX1 FABP2 FOXQ1 SPACA9 MSLN TUBB LTBP4 ITM2C COL6A2 CNN1 INSM1 PHGR1 TM4SF4 RPS3A AGR3 SAT2 RPS7 RPL7 DYNLT2B IFI44L MT2A FBXO2 LRRC23 ATP2A3 COL1A2 FXYD3 EMILIN1 RPS5 POSTN NUSAP1 SELENOP RPS21 H2AZ1 FBLN1 SNAI2 FOXJ1 ERO1B MISP HMGN1 FANK1 LCN2 NUPR1 SCG5 MEIS2 CD9 DBI VSIG2 GLUL BEST4 TFF1 RBP1 CRYBA2 VIM MEST SPON2 CDH17 LMO4 RPS9 CYSTM1 EFHC1 CLIC1 OST4 FRZB IGFBP7 CLEC11A FKBP2 COL1A1 MAL2 ARID3A CFAP45 GAD2 MATN2 ITLN1 PMP22 PERP HSD17B2 DYNLT1 PCBP4 STARD10 SPATA33 TM4SF20 TUBA1A BEX1 TACSTD2 SCGN SERPINH1 HSPB1 PAFAH1B3 S100A9 SLC5A12 BBOF1 PRSS22 TSPO ANG PDLIM4 REG4 RPL7A RPS23 CPE REEP6 TMEM176B DLK1 LYZ VCAN PLAC8 FUS SNCG SFRP1 CTSS RPS6 CPS1 B2M PPP1R12B FAM81B CIMIP1 MYL6B RPL19 S100A11 EPCAM CYB5A CSTB CDC42EP5 RARRES2 CA7 GPA33 RPL29 RPS12 GMNN MFAP2 MYL9 IL32 H3-3B LGALS2 CLU TFF3 HMGA1 STMN1 PRODH MUC5B TMA7 CRIP1 DCN MYH11 FXYD6 KRT8 GSTA1 MAP3K20 PRAP1 LGALS3BP MMP23B ISLR SEC11C KRT4 RPL14 FHL1 RPLP1 COL3A1 MUC2 IDH1 RPSA LGALS4 SULT1B1 S100A16 TEKT2 CENPW SNRPF EFEMP2 CFAP126 TYMS PCSK1N NCOA7 SRSF3 MAGED2 NHERF1 RSPH1 TBX3 POLR2L COL12A1 KRT7 FTH1 ST6GALNAC1 CADPS SI SULT1A1 CLDN18 DNALI1 ISYNA1 TRAM1 SULT1E1 MGP RPL26 HMGB2 OLFML3 RPLP0 RNASE1 CHGB H2AZ2 GCHFR SPINK4 TFF2 AQP3 FGF7 IFI6 CALM2 RPL11 AKAP12 ANXA1 TEKT1 CLXN SELENOM ERICH4 SERF2 CCDC80 SPINK1 PNMA1 MDFI CD68 HSPB6 LIAT1 CALD1 REP15 TTR CIRBP GRN MSMB S100A10 IGFBP2 CRABP2 HMGB1 HSBP1 PDLIM7 CFTR BIRC5 RPS28 RAMP2 SNRPD2 CFAP144 COL4A2 CEACAM6 UPK3B HEPACAM2 IFT57 NEUROD1 IFT22 PRKX NPDC1 MARCKSL1 HADH CIMAP3 GREM2 ELN KIF9 SLC12A2 FOS HNRNPA1 ANPEP NUCKS1 ANXA10 COX7A2 MLF1 HIGD1A KHK QDPR FAM3C DSTN TPPP3 PAM COL5A1 CLCA1 TPM4 CIB1 SPAG6 HMGCS2 CCDC74A GMDS FTL SOX2 RAB3B C16orf89 SLPI RPL3 HEBP1 MAP1B LAPTM4A DPEP1 PDGFRA GSN SH3BGRL3 FEV MUC5AC SMLR1 TPM1 SRP14 DYNLL1 PTMA MUC13 RBP2 STMN2 HMGN2 RBPMS BMP4 TPM2 LRRC26 GUCA2A HES4 RPS14 ACTA2 TTC3 ATP1B3 EMP3 CRYL1 NDRG2 TMSB15A HEBP2 CYGB WDR54 SSR4 PRR13 SYNPO2 CXCL12 APOA1 RPL32 HSPD1 COL2A1 TCEA3 PTTG1 PCLAF NECTIN4 TOP2A NBL1 CNN3 IGF2 ANXA13 OGN FABP5 RPS18 ARFGEF3 SPARCL1 SCEL RPS4X DUT IMPDH2 AGR2 XBP1 CAV1 RPL13 CDK1 AGPAT2 SLC39A5 GFUS ITM2B RAB26 APOC3 RTN4 HNRNPA2B1 FAM3D DHRS11 CAPS SLC46A3 MYLK CFAP90 SLC39A4 SH3BGRL AOPEP FSTL1 SLC7A7 C12orf75 TPD52 ASS1 BEX3 TSPAN8 UCP2 LGALS1 RPL6 NEURL1 RBPJ ORM1 HNRNPA0 CDHR5 H3-3A CBX5 S100A6 EEF1B2 RPS27A COX17 SOX4 BCAS1 GPX2 RIBC2 BEX2 KRT20 SERPINA1 PYCARD PLAC9 NQO1 PSCA ATP6V1G1 CLDN4
Column: mmc2.xlsx-tHIO-feature

Genes (85): XRCC6 CCNB1IP1 NOB1 CDK4 HNRNPU TATDN1 EBPL IMPDH2 BTF3 SLC25A3 HNRNPA2B1 SERPINH1 SRSF2 NPM1 SRSF1 NAP1L1 NME1 EIF3I CCT4 RPL13 SSRP1 PARP1 TKT NOP58 SUMO2 SNRPE TCP1 ESD RSL1D1 HMGA1 AP1S1 HSPD1 EIF4A1 ARID5B HNRNPK TRA2B EEF2 HSP90AB1 EIF4H CNBP HMGB1 HNRNPA1 ILF3 CCT2 TRAP1 CCT8 SNRPA HNRNPM EIF3E EIF3H GCSH RCN2 EEF1A1 FUS METTL26 RACK1 NUCLEOLIN ST13 PTMA HNRNPA0 NPM3 EIF3L TUBB RPSA ATP5F1A RNPS1 METAP2 NME4 NASP ILF2 FBL HNRNPDL HNRNPR PSMA1 HNRNPC EIF3D APEX1 GAPDH PRMT1 YBX1 SRSF3 SNRPD2 LDHB EIF3M RSL24D1
Column: mmc3.xlsx-Stemness_genes_-_gene_symbol-ENO1
Caption: 2E. We identified common genes that associate with stem cells throughout the organ atlas (**Table S3**)  Table S3. Genes associated with regional identity and maturation of stem cells, related to Figures 2 and 5The table provides 1) gene list and KEGG pathway, GO biological process enrichment of stemness-associated genes throughout the organ atlas; 2) differentially expressed genes (DEG) between stem cells of the lung, esophagus, stomach, small intestine, and colon; 3) DEG between different regions of the stomach; 4) DEG between different regions of the small intestine; 5) genes used for transcriptome deconvolution to resolve stem cell difference across tissues; 6) pseudospace dependent genes; 7) DEG between duodenum, jejunum, ileum, and colon identified with individual specimens that at least three intestinal regions were sampled; 8) phase-enriched genes during intestinal stem cell (ISC) phase transitions and feature genes of transcriptome devolution for ISC maturity estimation; 9) gene list and GO enrichment of genes differentially expressed between the developing duodenum epithelial stem cell and adult counterparts;

Genes (391): WFDC2 NTRK2 COXFA4L3 PSCA KRT8 SLC26A2 ASAH1 RBP2 CTSF ALDOA CAPS SATB2 TUBB FXYD3 APOE MUC5AC GFUS COL9A3 PSAP GATM FMOD CD59 FOLR1 FBP2 ENO1 LGALS2 RPL13 TPT1 WNT10A HMGCS2 HSD17B2 S100A11 HSPA2 SPINK1 AQP3 GMNN EPCAM SELENOP DST TPI1 DHRS11 PHLDA1 CST3 COX8A LMNA RNASE1 IDH2 CCL25 FOSL2 KRT18 SERPINA1 FAM3D MTTP CA12 TMSB10 PLA2G2A WIF1 ERGIC1 CLU BTF3 EPSTI1 S100P CLDN6 CD164 SERPINB1 MT1H TACSTD2 HEBP1 TMEM176A GAMT CHP1 MISP NEU4 GSTA1 HLA-DRA FBXO2 TMEM97 PTMS VIL1 CDH17 NPC2 NENF GPR15LG IGFBP5 HOXA10 CD9 PDLIM4 ID2 LMO4 IGFBP2 TMEM106C LSM4 CYB5A A4GNT ANXA10 RGS10 IRX2 FOSB COL3A1 ADIRF HMGA1 LGALS1 MT1F CALM2 ST14 PPDPF KCTD12 CRABP2 DLK2 GSTO1 HBG2 BTG2 CKB ISL1 SYTL1 SCD5 FOS ZFP36 PLPP2 KRT19 TPPP3 ASPSCR1 RBP1 SERINC2 JUNB ATP11A TCEA3 COX5A SMIM22 HSD17B11 VMP1 AKR1B10 ASS1 SULT1E1 MT2A SYPL1 REG4 MDH2 NACA TMEM176B ID1 AOPEP BEX3 PRSS3 MAFB NBEAL1 SMAGP LDHB NKX2-1 SESN1 ONECUT2 FBP1 ITM2C ANPEP PPIA AGR3 FLRT3 PEBP1 CSKMT GSTM3 DPEP1 ADAM28 TXNDC17 ANXA1 FKBP2 SOD3 LIPF TESC MT1G ERN2 GLUL CXCR4 SLC40A1 SUCLG1 PKM HLA-A JUN OSR2 STARD10 ECHDC3 SMIM24 PLD3 NR2F2 APOA1 ETHE1 C19orf33 CPE KLK1 PTGDR C9orf152 MYL9 LGR5 NME1-NME2 PITX1 EVL SCGB3A2 AFP CLIC1 LCN15 TAGLN2 RPL18 TDP2 NKX6-2 GAPDH QPRT HSPB1 SFN ANXA13 LDHA HBG1 ETV5 CLDN3 TUBA1A CTSE MSMB C12orf75 RPSA2 SNTB1 TSPO ATP5F1B TFF1 GSTP1 S100A6 VSIG2 SFTPC BAMBI CFI TM4SF5 REEP6 CPVL RAMP1 RDX RPSA LGALS4 ALDH1A1 TRAP1 FGB EEF1B2 NIPSNAP1 FGG ONECUT3 CSRP1 TOB1 CLDN18 TFF3 NICOL1 CCN1 AGT CXCL17 ZFP36L1 CSTB TP63 ATP5F1A ATF3 TYMS TTYH1 STRA6 TXN DEGS2 HOXA9 UPK3A MUC6 EDN1 TPD52L1 NAGS S100A2 SSR2 SRP14 AGR2 LEFTY1 PTGER2 DMBT1 MT1X IGFBP7 TPM1 CYSTM1 SOD1 SERPINF1 CD68 MUC1 SIK1 NPDC1 MIF GSTA2 IGF2 BTG1 COL1A1 CLDN7 GPX2 GOLM1 GLS RAN MIB2 CDX1 B2M SLC27A6 OAT PFN1 NREP TSPAN1 SLC34A2 MEST PERP ELOVL4 IFI27L2 COL1A2 CPS1 CIRBP CREB3L1 SOX2 PPA1 KRT13 SERPINB6 KRT5 TMEM45B PGC C16orf89 HSPD1 ARF5 CDC42EP1 TMBIM6 AHCY H3-3B CD44 TXNIP LYZ HLA-C TSPAN8 CAPNS2 HLA-B ELF3 TRABD2A STMN1 PRELID1 CDX2 NME4 TMEM141 PHGR1 H2AZ1 LGALS3 MPST CASP1 CSRP2 KLF5 PPP1R1B AKAP7 IDH1 BSG ARID3A CCKBR PAX9 MEIS2 TMEM238L KCNE3 APOA4 FABP2 ELP5 CES2 BCAM SFTPB CLIC3 IER2 TRIM29 AMN RARRES2 DLK1 TUBA1B NQO1 PDLIM1 KCNE2 MUC5B SLC39A14 PRDX1 GCHFR NPW TTR CHKA DUSP1 OLFM4 SQOR PRDX2 CA2 KRT15 CPM FABP1 SPDEF SLC13A2 UGT2A3 CLDN15 MT1E MDK
Column: mmc3.xlsx-spatial_deconv_feature_genes-RNF186

Genes (232): LYZ PERP CES2 FABP2 CD44 MDK C9orf152 ANXA13 ASS1 DST KRT8 IGFBP2 HSD17B2 PLD3 ERN2 EEF1B2 AOPEP MT2A CST3 CPE SMIM22 MUC6 VIL1 CD59 MUC5B SPDEF SMIM24 TFF3 ARID3A FAM3D MT1H HOXA10 MT1G IGFBP7 HLA-A ITM2C TDP2 CXCR4 TSPO ASAH1 SLC26A2 CYB5A SATB2 DHRS11 SUCLG1 ZFP36L1 RBP1 SERPINF1 NTRK2 SFTPB LGALS2 CREB3L1 LGALS3 TCEA3 SFN DLK1 CDX2 WIF1 SYPL1 APOA1 TMEM238L BCAM CAPNS2 CDX1 SOD3 KRT5 BAMBI TFF1 NREP GATM S100P OAT CLDN18 ID2 GMNN TMSB10 REEP6 TTYH1 CA12 CLDN15 AQP3 SERINC2 IGF2 CRABP2 A4GNT SULT1E1 KRT19 CD68 NPDC1 TUBA1A LGALS4 SERPINB6 TESC CLDN7 LCN15 CCL25 KCNE2 AGR2 ERGIC1 PLPP2 ANXA1 KRT18 PLA2G2A PPDPF ST14 TPD52L1 RNASE1 BEX3 EVL CLIC3 SQOR TPPP3 MUC1 NKX2-1 CDC42EP1 PITX1 SERPINA1 HEBP1 TPM1 GSTA1 FMOD FOLR1 KLF5 EPCAM SSR2 FXYD3 CPM NEU4 CPS1 TTR ETHE1 TRIM29 MSMB IER2 LMNA CHP1 KRT13 PHGR1 MAFB CA2 MIB2 MT1E ASPSCR1 IDH1 GCHFR NQO1 ADAM28 LEFTY1 BTG1 TMEM45B MIF ATP11A SERPINB1 S100A2 CXCL17 CYSTM1 CAPS TP63 AKAP7 HSPB1 BTF3 GLS RNF186 WNT10A CIRBP STARD10 SYTL1 SLC34A2 MT1F TXNIP HSPA2 TMEM97 CLDN3 LDHB TMEM141 JUN SFTPC PGC SCGB3A2 DMBT1 CD9 S100A6 PDLIM4 CCN1 DLK2 PPP1R1B MUC5AC AMN SLC39A14 C16orf89 COL9A3 SOX2 MISP MT1X HLA-C FABP1 CLDN6 GPR15LG COX5A QPRT PRSS3 KRT15 PDLIM1 MTTP HSPD1 MYL9 RAMP1 CTSE CDH17 PTGDR ETV5 S100A11 H3-3B ANXA10 TACSTD2 DUSP1 RBP2 ANPEP LMO4 SPINK1 COXFA4L3 GPX2 PAX9 TSPAN8 TXN CKB ADIRF SRP14 MEST NPC2 VSIG2 RARRES2
Column: mmc3.xlsx-DEG_between_organs-feature

Genes (144): FGG GAMT MT2A FXYD3 JUNB ZFP36 GSTM3 TOB1 TMEM176B LGALS1 TYMS KRT8 SCD5 ALDOA ID1 COXFA4L3 GSTA1 TMEM176A AFP CLDN6 CCL25 NME1-NME2 TPI1 ENO1 TUBB FBP1 APOA4 GSTA2 AHCY PPIA NIPSNAP1 PRDX2 NME4 PEBP1 FBXO2 REG4 SERPINA1 APOA1 PRELID1 CSTB IDH1 JUN IDH2 C19orf33 ELP5 PLA2G2A ANXA13 TSPAN1 ZFP36L1 PRDX1 NBEAL1 ALDH1A1 CFI SLC13A2 AGT SLC27A6 IFI27L2 MT1F OSR2 ARF5 EPSTI1 H2AZ1 CPVL DPEP1 CPE OLFM4 COL3A1 LSM4 HLA-B TRABD2A LGALS2 CKB MT1E NENF CD164 LGALS4 PKM TFF3 TUBA1B ATP5F1A GSTP1 CIRBP KRT18 GAPDH KLK1 GATM IGFBP2 LDHA VMP1 MEIS2 MT1G STMN1 MT1X GSTO1 HOXA9 FOS TRAP1 LMO4 TSPO GPX2 B2M EDN1 RBP1 FGB ELF3 ONECUT2 HMGA1 MDH2 PTMS LDHB RAN TMEM106C UPK3A UGT2A3 REEP6 CLU TMEM141 SLC40A1 LYZ SLC26A2 BTG1 FOSB APOE TMSB10 COL1A1 AKR1B10 FABP1 FLRT3 SESN1 COL1A2 COX8A BSG KCTD12 TTR RPSA2 MT1H PFN1 CASP1 SELENOP TSPAN8 CYSTM1 HLA-DRA ATP5F1B PHGR1
Column: mmc3.xlsx-DEG_between_SI_regions-feature

Genes (94): C12orf75 CCKBR TM4SF5 RPL13 SIK1 VIL1 LIPF CSRP1 RDX PPA1 DEGS2 FKBP2 HSPB1 PPP1R1B RGS10 DUSP1 FBP2 AMN MPST TSPAN8 NAGS ISL1 PSCA EEF1B2 GFUS SOD1 MUC5AC TSPO NICOL1 FOSL2 C19orf33 PHLDA1 HMGCS2 TMEM238L HBG1 HBG2 TFF1 ELOVL4 BTG1 IRX2 MEIS2 GSTA1 CLDN7 AGR3 CSKMT BTG2 SMAGP SERPINA1 GPX2 TPT1 LDHB SNTB1 GOLM1 TAGLN2 ONECUT3 SPINK1 TTYH1 STRA6 NACA WFDC2 S100A6 MDK CALM2 TFF3 MSMB KCNE3 H3-3B IDH2 CTSF CHKA HLA-A ECHDC3 RPSA PSAP RPL18 ATF3 CSRP2 NPW NKX6-2 TXNDC17 NR2F2 TMBIM6 IGFBP5 PTGER2 NQO1 LGR5 LYZ B2M HSD17B11 JUN GLUL RAMP1 CLIC1 LGALS4
Column: mmc3.xlsx-DEG_between_stomach_regions-feature

Genes (937): WFDC2 PRKCSH UQCRC2 RAB4A DSG2 HSD17B8 ITM2C SERPINB1 TDP2 GATM CCT7 CTSH HPN PRKAR1A REC8 PSMA7 COX6A1 GTF3C6 HEXB NDUFAF3 ARL2 MICOS10 TPD52L1 ETFA IFITM2 CCND2 RAB34 MTTP TACSTD2 CASP1 FOSB TMSB10 RANBP1 ZNF703 KPNA2 DST SDC1 ATP1B3 AUP1 ZNF706 ASS1 NDUFC2 PLA2G12A SDC2 TP53AIP1 APOC3 LY6E SOD3 AK3 NDUFB10 EIF4G2 SOX2 RBIS CHCHD10 SFTPB H2AJ CSNK2B AQP1 SNORC SCGB3A2 RHOC ALDH3A2 FXYD5 HMGB2 SLC44A3 BAX ZFP36L1 SHISA5 TAF1D RPL13 IFI27L2 COX6C NACA ATIC RTRAF PABPN1 NOTUM ARPC3 CYC1 SET SNX5 CENPV SMIM24 MACROH2A1 DDX21 DACT2 ABHD14B CITED2 H2AZ1 MCRIP2 ENC1 CD44 TRABD2A CYP2W1 ATP5PB ST6GALNAC2 IMPDH2 EIF6 VDAC3 FOS CISD3 NR4A1 APOE ATF3 RBM39 LAMP3 FGB CHCHD2 CLDN3 HMGCS2 SERPINA1 SLC37A4 CLK1 NME1 DUT PITX1 NHSL1 TXNL4A IER3 LRATD1 MTDH NDUFA12 ANXA4 SYPL1 ELF1 TUBA1A ERBB3 ETFB TPPP3 RARRES1 PSME1 JUNB TMEM141 ARID3A AKR1A1 ATP5MC1 CD55 AFP DMBT1 SMC4 PHYHD1 ATP5PO PPIB CCN2 SNRPD1 MDH1 FDPS PDCD4 AGR3 PCLAF RRBP1 SERINC2 VIL1 GSTO1 EIF2S2 KDELR1 RUVBL2 MARCKSL1 NREP VPS29 KCNJ15 PNRC1 TXNDC12 HDHD3 FABP5 GLUD1 SLPI GTF3A CALM2 SDC4 NDUFS7 MCM7 ACOT13 ST3GAL5 RBP1 EIF4A1 SEPHS2 HSPB1 PLD3 GNL3 CDX2 SERPINF1 FAM3D PHB2 SLC44A1 LDHA LAPTM4A SSR3 FSTL1 GMDS ANXA5 CD74 H3-3B NOB1 CHP2 MAD2L1 QPRT EIF3K ARPC1A COL17A1 PRODH TST TMEM125 GSTM3 NDUFA2 ZFP36L2 MISP MYO6 NDUFA9 ADAMTS1 DNAJC15 HNRNPAB GPR160 LIMA1 HEBP1 WDR1 AOPEP CHPT1 SPRY1 HSP90B1 DDX5 SLC38A2 GSTA1 MYDGF TMEM45B PTP4A2 CD36 IER2 SNCG KRT5 COXFA4L3 SCGB3A1 ATP5F1B MALL MUC1 PRR13 CLU MT1H PPM1G ACTN4 CAVIN2 TIMM9 HMGA1 PTP4A1 SLC39A5 SUCLG1 CALD1 YWHAH DHRS3 SRP14 COX5B MT1G ACAA2 SH3BGRL3 CELF2 RASSF7 KRT8 B2M QSOX1 SFTA2 SYTL1 ALDOA TPT1 ID1 ATP6V1F PPP1R1B GLS H2AZ2 OAZ2 PRR15L MRPL57 SDHD POLR2L CCT5 LGR5 PSMG2 PHGR1 DLC1 SLC26A2 PLPP2 TXNIP ODC1 PCBP1 GSTK1 HAS3 NPC2 SDHC NOP56 CXXC5 MYC HNRNPA3 GPA33 ASL BCAM LPP NUTF2 NHERF1 RAB5IF C1QBP CPE LMNA HSPE1 H4C3 SERPINE2 WASF2 UBE2L3 SNRPB FAM177A1 SDCBP DDAH1 TYMS PKP1 DDR1 ATP5F1C ALCAM LSR ADD3 CEP15 ALDH2 HIF1A LAD1 PRNP MEST MEIS2 PGLS CADM1 SLC25A1 KRT15 CAMTA1 GPX1 SDF2L1 DSP SERBP1 MZT2A MGST1 STOML2 AP2S1 SOX9 SDHA TMEM256 RPN2 HLA-C SAT2 DPYSL2 CIRBP CTSC EDNRB LPAR6 CNPY2 NDRG1 COX5A HSP90AA1 EIF3I DUSP1 AGPAT2 RNF5 SMAGP RCN2 EPHX2 RNF186 ZNF503 PRSS8 YY1 CNIH4 HNRNPD ASPH HNRNPA2B1 PYCARD TSPAN4 CA12 PSMA3 PKP3 ST14 PFN1 CLDN6 RPA3 CD68 BZW2 TRAP1 UGT2A3 ATP6V0B EID1 PCBD1 N4BP2L2 PSMB3 AGR2 GGCT CKS1B CCT3 TUBA1C FILIP1 TAX1BP3 FBL ANXA13 URAD TMED10 CASP6 LBR TOP2A BSG NDFIP2 LITAF TMEM14C MGST2 IFI16 CISD1 F3 GATA6 CHST9 LTA4H PFDN6 TRIM29 PHLDA1 CDHR5 UQCRQ PIK3C2G MDH2 DHRS7 VWA1 CCNB1 SFN TSPAN3 ATP11A YWHAZ WNT10A DPY30 PPDPF RAP1A CFL1 UQCRH CMTM7 BMP3 CAPNS2 CCT2 ALDH18A1 FKBP4 NDUFS3 HSD17B12 ASAH1 GUCA2A KLF6 RPL22L1 TP63 CDCA7 GSPT1 DMAC1 CDH17 COA3 FDX1 AMD1 MZT2B HSPD1 STOM DDOST RPN1 APLP2 LRRC36 TIMCC GCHFR ALDH3A1 SELENBP1 AIMP1 SOX11 ATP5MC3 GDF15 TPI1 COL9A3 NICOL1 KRT4 YPEL5 NANS ASCL2 EMP2 TPD52 SCPEP1 SIGMAR1 JUP SESN1 SOX15 GPAA1 NDUFA10 CPA2 UBC COX4I1 EVL DTYMK IMPA2 PABPC1 THOC3 PDLIM1 ZDHHC12 GMNN TNNT3 MTCH2 HLA-A SLC25A39 LCN15 CDK4 OLFM4 TECR NDUFS8 NPM3 ATP2B1 FOLR1 PRSS3 CLIC3 MIB2 SPINK1 FABP1 AIG1 MT2A MGST3 NSG1 ALDH1A1 U2AF1 AHCY PTPN13 PSMD7 NDUFS6 TFF3 CIB1 HLA-B RGMA HCAR2 RARRES2 TUBB4B NDUFB6 CTSA PDCD5 AADAC CD63 TOMM7 H2AC18 SNAI2 CYSTM1 CPM CD320 PDLIM4 IGFBP5 SRI CRLS1 PTMS HDAC1 HSPA8 SLC39A14 LDHB HSPA9 KRT13 TMEM176A P4HB SMIM22 MDK PTTG1 YBX1 CLIC1 NBL1 TM9SF3 DEK RAN USH1C S100A16 FXYD3 DYNLL1 TESC NKX2-1 VGLL4 KRT18 TXNDC17 CAPN2 GCLM SKAP2 PRRC2C NUCLEOLIN ZWINT IGFBP4 LSM5 ID4 ECH1 NDUFB3 KRT17 TUFM HNRNPF PFKL CES2 MT1X LSM7 NME4 TGFB2 PGAM1 LGALS1 KARS1 SSBP2 MBIP MARCKS GSTA2 ATP5PF MORF4L1 GLTP TRIP6 COA4 ETV5 PSME2 PSMA5 GPR15LG ATP5F1D PDIA3 ASPSCR1 ATP6V1G1 ATP5PD SNRPA1 UQCR10 MPST TMEM123 ECHS1 HPCAL1 ONECUT2 SERPINB6 RBM47 CSTA GAPDH ACADS PTGES3 CLMB IDH1 DCTPP1 SELENOP PSMB2 SEL1L3 REXO2 CCNG1 KPNB1 PTGR1 CYBA ITM2B EEF1G HMGN2 CNN3 AURKAIP1 EPCAM STING1 IGFBP2 RND3 LGALS7 NDUFB5 NOL7 PRDX1 KIF5B PLBD1 GADD45B TRIR SSR2 MT1E MFSD2A PLEKHJ1 AKAP7 LSM4 NPTN H1-0 WSB1 ATP5ME CKB NENF LGALS2 PERP TAF9 EFEMP1 VDAC1 PRPF19 DLK2 CDC42EP5 NDUFA6 HADH CD9 GSN UQCRC1 CAT EMID1 ARF1 LMO4 EPN1 OXA1L KLF4 NDUFS2 SLC2A1 PHB1 PA2G4 KIF12 MYL9 PHPT1 GCC2 PAX9 FGFR2 HNF4A TEAD2 TSPAN13 RAMP1 MLEC CCDC34 SHISA2 C16orf89 BEX3 G0S2 TMEM98 MAZ HSD11B2 VDAC2 CLDN7 CALM1 ALDH1B1 RNASE1 CLDN15 ARL6IP1 PON2 SLC12A2 COXFA4 RTN4 CBX3 SUCLG2 SPARC APP VPS51 KLK1 PTGDR NUPR1 EIF3A KLF5 FCGRT HSPA2 SDHB RBP2 ARPC2 MPZL2 POLR1D CLTA EIF5 PTPRZ1 TCEA3 ESPN CYCS MPC2 HACL2 TM4SF1 RABL6 PXMP2 BLOC1S1 GPX2 SFTPC TMEM97 PRDX3 UBE2C DGAT1 CAPG LGALS4 CAVIN1 PSMA4 PPP1CC PPIA DDC TSPAN8 COL18A1 CACYBP TUBA1B BRI3 KRT19 ADIRF TPM1 CKS2 PLA2G2A LAPTM4B CDC20 DBI DECR1 NSA2 COL2A1 BTG1 GCNT1 COTL1 PSMB8 AQP3 UGT2B17 SMARCA5 MAP2K2 TMEM176B THOC7 YBX3 TTR TOMM40 NIPSNAP1 ETHE1 IGF2 MAFB JTB REEP6 TIMM13 ENO1 EIF4EBP1 ID2 SLC34A2 NCOR1 TMEM106C S100A11 TSPO SNX3 NFE2L2 ATOX1 NDUFV1 SQOR CCL25 NTRK2 CALM3 YIF1A CLSTN1 JUN FKBP11 TXN HSD17B11 HINT1 STXBP6 CA2 KRTCAP3 APOA1 S100A6 IGFBP7 STARD10 PPA1 ATP5F1A FTL RPSA2 DLK1 DDAH2 C19orf33 PTBP1 CPS1 SLC39A4 ATP5F1E SOX4 S100A10 CDKN1B ABRACL OAT IGFBP6 PRELID1 KCTD1 MT1F YWHAB GOLM1 CRIP2 COX8A AMN AKAP1 IMP3 ATP1A1 PPIF EFEMP2 DNPH1 TOMM20 CFI LGALS3 ACO2 EML4 PEBP1 KDELR2 AK1 CIAO2A BLCAP TSPAN1 SLC1A5 GOLIM4 PSMB5 HNRNPU SRP72 CANX UTRN FOXP2 SERPINH1 S100A2 CDX1 CAMK2N1 SMIM19 EIF4A2 ANP32B VIM SLC44A4 CRABP2 ERRFI1 EEF1B2 CALML3 IRX2 WIF1 HDGF NAPSA TRIM28 JPT1 CST3 TAGLN2 C12orf75 PAICS AK2 CRYL1 ELF3 SSBP1 ID3 PSMG1 TPM3 RAB25 DDT DHRS11 DDIT4 RSRP1 HSD17B2 GGH CRLF1 UBE2E3 CEBPD BAMBI SYNE2 POMP ANXA1 ANPEP FABP2 OLA1 NDUFAB1 CYB5A NDUFB9 CCN1 CCT6A EXD3 SULT1E1 HMGN3 G3BP1 EDN1 ATP5IF1 FAM162A UQCRFS1 ATP5MK COL7A1 CTSB
Column: mmc3.xlsx-Pseudospace_variable_genes-FAM41C

Paper: PMC8208823 (part 3 of 4)
